Paper: PMC10079625
Source: Rummagene, which extracts columns of genes from supplementary tables. Genes are given as human symbols even where the study used another organism, and not in the table's order.

Column: v1.xml-Table_1-Gene
Genes (19): GATA4, PALMD, SMAD6, ROBO1, MIB1, ROBO4, EXOC6, NOTCH1, CELSR1, MAT2A, NKX2-5, GATA6, EXOC4, ADAMTS19, NOS3, EXOC8, PCDHA9, TAB2, GATA5
